Paper: PMC5398506
Source: Rummagene, which extracts columns of genes from supplementary tables. Genes are given as human symbols even where the study used another organism, and not in the table's order.

Column: pone.0174031.s004.docx-0-Item
Caption: items listed according to their gap and priority scores (for original German version, see **S4 Table**)  “Tailored information offers” domain items ordered according to their gap and priority scores (original German version; for English version, see main body).(DOCX)  Click here for additional data file
Genes (11): F12, F10, F11, F5, F9, F8, F3, MAMLD1, F2, F7, ATP5PF
